Paper: PMC8358405
Source: Rummagene, which extracts columns of genes from supplementary tables. Genes are given as human symbols even where the study used another organism, and not in the table's order.

Column: fonc-11-681777.nxml--Name
Caption: Using the hubba plug-in in Cytoscape, 10 hub genes were obtained (Figure 6B and **Table 2**)  The ten hub genes obtainedCOL1A2COL4A2COL5A1COL4A1COL5A2COL6A3LAMB1LAMA4NID2NID1
Genes (10): COL5A1 COL6A3 COL1A2 NID2 COL4A1 COL4A2 LAMB1 LAMA4 COL5A2 NID1
